Paper: PMC12284061
Source: Rummagene, which extracts columns of genes from supplementary tables. Genes are given as human symbols even where the study used another organism, and not in the table's order.

Column: mmc1.docx-0-Gene_Name
Genes (35): MCAM, TNMD, ACAN, COL6A1, MMP13, COMP, KLF4, EGF, MKX, SPP1, IBSP, BMP2, COL2A1, IPO8, RUNX2, FGF7, BMP4, SMAD3, SCX, KLF2, TNC, DCN, EGR1, SOX9, IHH, COL5A1, YWHAZ, ACTB, BMP7, GAPDH, BGN, VEGFA, IGFBP5, MYLK, MMP9

Column: mmc1.docx-0-HUGO_Gene
Genes (53): GAPDH, SPP1, MCAM, TNC, PTHLH, BMP7, MMP13, SP7, SLPI, MYLK, SCX, RUNX2, ACTB, FGF7, COMP, COL1A1, BMP4, COL10A1, MMP9, COL1A2, TGFB1, TGFB3, COL6A1, DCN, BGN, COL3A1, IBSP, KLF2, SMAD3, ACAN, GLI1, COL11A1, FGF2, IHH, GDF5, FABP4, TNMD, IPO8, MKX, BMP2, KLF4, EGF, IGF1, COL9A1, PDGFB, PPARG, GDF7, SOX9, YWHAZ, IGFBP5, COL5A1, EGR1, VEGFA

Column: mmc1.docx-1-Gene_Name
Genes (5): BMP2, COL10A1, GAPDH, COMP, SCX
